Paper: PMC9818378
Gene lists read by software from the paper's tables and supplementary files (Rummagene). Names were converted to human gene symbols, whatever the organism studied; row order is not kept.

Column: cancers-15-00218.nxml--Current_Study
Caption: CGP analysis, namely, TP53, BRCA1, and BRCA2 were similar to those reported by TCGA (**Table 2**)  Comparison of common mutations found in TCGA * and in the current studyNumber of SamplesTP53TTNBRCA 1BRCA2USH2ACSMD3FAT3MUC16LRP2RYR2HMCN1LRP1B
Genes (12): APC ARID1A BRCA1 BRCA2 CCNE1 ERBB2 KRAS MYC NF1 PIK3CA RB1 TP53

Column: cancers-15-00218.nxml--Unnamed_4
Genes (11): BRCA2 CSMD3 FAT3 HMCN1 LRP1B LRP2 MUC16 RYR2 TP53 TTN USH2A
